Source: Rummagene, which extracts columns of genes from supplementary tables. Genes are given as human symbols even where the study used another organism, and not in the table's order.

Genes (1289): SNCG ARHGAP20 FUT6 PNPLA2 POLQ LGALS12 LRRC3B PRLR PLPP3 EPB42 CLDN15 LMNB1 SKA1 HEPACAM NXNL1 AURKB STX12 CASK DAPK3 HBA2 CRHBP SEC16A DLGAP5 CELSR3 PHETA2 C1QTNF6 TLCD1 CDCA4 MYCT1 LEF1 HOMER3 LIMS2 CHEK1 EDN1 PCDH17 AIFM2 DTL MAP1LC3C CENPP ACBD4 PLXNC1 CAPN1 KCNIP2 COL5A2 CSTF2 KIAA0408 CAV1 PKN3 ANKDD1A EZH2 EBF1 CYP4F12 HSPB2 NNAT ACADS TEK ISCA1 AKAP12 SGO2 E2F2 FMO2 MTARC1 CENPU ADRB2 CCDC3 FLVCR1 STARD8 MRAP ROBO3 MAPK13 ZNF106 PDE2A SAMD1 IQCN GTF3C1 SEMA7A IL11RA PFKFB4 TNFSF4 PFKFB3 IL1RAPL1 HABP4 ATP6V1G1 SCN2B VIT MOB3B FBLN2 SCRN2 PLSCR4 ADH1A GNG2 PECAM1 H3C4 NR5A2 H2AC18 HSF2BP MICAL2 FKBP4 KLHL29 FRMD4A BMP2 MGAT3 CYP46A1 SMAD3 LGI4 HBZ SLC7A10 ENPP2 MMP14 FAM149A RETSAT PARM1 TIPARP DMRT2 COLEC12 ADH5 KLF4 HDC CHL1 CD300LG TXNDC17 EIF1 CDK5R2 TLE4 RECK PAMR1 TRPM6 MINAR1 FAM13A INCENP PTK7 HMBOX1 HMMR SRPK1 CNN1 LRP1B CDC42EP2 TRARG1 ZCWPW1 ABHD17C ABCA5 CENPM FAM117A GYPC ARHGAP5 MMRN1 TAGLN2 SH3BGRL2 RPS6KB2 CDCP1 CD59 DRD4 MAOB ETFDH TMEM88 GPRIN1 EPAS1 ATF6 SPARCL1 CD80 GPER1 CCDC69 ADORA3 CEBPD FEN1 AFMID DHRS3 ZNF366 SPP1 B4GALNT4 DNASE1L3 CDC25C ACVRL1 IL6 GPR137B KIT KPNA1 MPL B4GALT7 NR1H3 CCNB2 CRTAC1 EPRS1 DAPK2 RNF157 SEC22B CERCAM PPP1R15A RALY COL5A1 KDELR2 RAPGEF3 RAB3C KREMEN2 KIF2C ZMYND19 NFATC4 SNX1 NDUFAF7 NR2C2 NCALD C1QTNF9 HS3ST3A1 B4GALT3 FABP4 LYVE1 GSTM3 GPR137 BDH2 PHKG1 DPP3 MTFR1 KLHL13 ATP6V0D1 NPY5R ACADL BUB1 ALG1 AMMECR1 PLEKHN1 POMC DPT CSRNP1 GABARAPL1 KIF23 PI16 PLIN4 FAM107A ACBD3 EBP SASH1 CSMD2 CCDC85A TLE3 DPM2 CES1 MIF AVL9 GDF10 TIMP4 ACKR1 AQP1 YPEL4 SAMD14 PYGM CCNF LIFR ARHGEF15 SRPX WDR27 RYR3 COL10A1 ADGRF5 VGLL3 DEFB124 NUBP2 F13A1 GUF1 TPI1 EEPD1 ANGPTL5 ATOH8 UVRAG ZNF281 OXTR CPA1 ARHGEF6 OGN SGCE KNL1 GMIP SPTBN1 PKM CLDN11 COPB2 LENG8 IDH2 CXCL2 HSPB6 OLR1 CBLN1 TNMD RAP1GDS1 NAALAD2 ST14 LHFPL6 PARP1 NEIL3 PRCC TCEAL7 SIK2 ABCG2 HASPIN MYH3 FAM184A ZNF559 AGPAT2 MYOC EHD2 AQP7 PRRT1 PINK1 MBOAT7 TNNT3 ACTG2 CAD LMOD1 MXD3 MT1X UHRF1 APEX2 CDC45 KIF1C HBG1 RASL12 TTK RELN POLA2 FNDC1 TNFRSF10D ZBTB41 PDZD2 ADCK2 SFXN1 SLC33A2 ANKRD33 FBXL6 TXNIP TNNC2 LOXL4 PCK1 PID1 RILPL2 CELF2 PDIA4 TSPAN5 TACC1 MAP7D3 JAM2 MCAM CSN1S1 INTS7 CLEC1A ALDH18A1 FBXL12 POLE2 NOMO1 STT3A LIPH NR4A1 CILP2 FOSB DNASE1L2 AP5Z1 H2AZ1 YRDC EGFLAM ASPM TPPP3 SPRY2 GPSM2 ECM2 SPDL1 CHST7 ITGA7 MAB21L1 PDK2 TDRD10 MSI2 GJB2 BIN3 RAB31 PRDX4 IGSF10 MSH6 PLAGL1 EIF2AK1 ANGPTL7 KANK2 MIGA1 H4C5 HADH MELK PTPRO ACSS3 KLF6 NAV3 MSR1 TAF6 FZD4 ITGA11 THRSP PLAUR KLK4 OSR1 CDH5 PDE3B LEPR CCN4 HSDL2 PCCA NTRK2 TUBG2 PCSK1N ABCA9 PLEKHA7 SBNO1 CENPF GREM2 H2BC11 COQ8A STK26 LRRC34 LRRC2 FMOD CD36 TMEM79 UGP2 MKI67 DNAH1 ATP5MC1 MATN2 EGR1 KLRF1 SLC22A3 ATP1A2 FRK MMP1 ELMOD3 TP53AIP1 MFAP2 STRBP G0S2 ITIH5 LRRN4CL WNT11 FXYD1 SV2B BIN1 ADAMTS8 ZNF469 RNF125 MPDU1 KIFC1 UHMK1 YIF1A IDE KCTD14 NMUR1 COPG1 CALCOCO1 TNS1 MOCS1 CHPF2 ARPC1B B3GALNT1 FADS3 TEAD4 DTX1 PLA2G5 PDE1B VOPP1 CTSG MAMDC2 HDGF TNN LYPD3 MMP3 SHE CHRDL1 HACD3 THOC6 TMED9 ISCU PTGER4 UFD1 KIF5A RCAN3 PPP1CA EHBP1 PLA2G12A ECHDC2 GPC3 SGO1 SRL TCF15 ESPL1 USHBP1 VEGFD CFC1B SLC26A4 MMRN2 COL1A1 CAMK1 BHMT2 MTG1 PRMT7 MAN2A2 H2AC21 NMT2 SCN4A GARRE1 KIF14 LMO2 CCNB1 VARS2 PIAS4 FOXO1 TRIP13 NEGR1 NECTIN4 AKR1C3 TCF7L2 EMCN ARRB1 MYL7 PPP1R1A RFX2 IER2 UBE2T CASQ2 ID4 GIMAP7 PKMYT1 FLAD1 CENPN KLB TDO2 HSPB7 EPN3 AADAC BGN PRR11 ADAMTS5 SAA4 CUX1 EBF3 GRN SNRPB TMEM178A CLU MMD ATL3 S100A1 CAPG MND1 APOB CAPN3 LAMA3 NME1 RSPO3 HOXA6 ACKR3 HRCT1 SNCA ADAMTSL4 PGA5 CDK5 VIP TESC EEF1A2 SYT15 PGM5 TDRD6 NCAPG IL4I1 STAT5A PPARG TMEM87B TPRG1L ACO1 CLEC4G CLDN19 RDH5 SLC4A4 PLIN1 ADIPOQ PPP1R14A MESP1 NPHP3 MGAT4A PELI2 KCNK12 CENPK SLC9A3 MMP28 SLC1A7 SLC25A18 F12 BOC GPAM ADAMTS1 KCNE1 METRN CDH23 CLMP KRABD4 ROBO4 GALNT16 B3GALNT2 PCLAF NUSAP1 TNS2 HOXA4 SOX7 PPIL1 ADH1B STYXL1 ANK2 PLAAT5 EFHB AASS FBLN7 KLF15 SLC25A20 LAMA2 C1RL IL11 SCN4B MGLL KLHL30 CTHRC1 DNAJC27 PMM2 RNF150 ADGRL3 PTGDS ELANE TMPO ATF3 PLXNA3 RUNDC3B ABCC9 CNTFR ECT2 KIF4A LILRB5 TMOD1 TTYH3 CDCA3 CYP26B1 MECOM PPP1R14B TMEM132A FREM1 OIP5 LDB2 ORC6 SRPRB ZNF219 MTFP1 NTN5 LOXL1 NTF4 ZNF394 CDCA5 CDCA8 PKIG BMX ASPA ARC MYC RASD1 PGAM5 SLC35F5 SGPL1 DEFB132 MYOT RBP7 LARP6 XPNPEP2 HSPA12B GIMAP8 POLR3GL ORC1 DPYSL2 BCHE N4BP2L1 HMGB3 FIBP KIF15 VWF CIDEC IBSP STX1A GFRA2 UFSP1 TAF13 SHTN1 CA3 EEIG1 CLXN POC1A FANCI CKAP2L PTPRN PDK4 PER1 DGAT2 FGFBP2 ECHDC3 SMYD3 TSPAN3 KIF17 GSTM5 ESRP1 ABLIM3 MC5R RNF187 ITPKA TMEM100 CAT CRB3 ANGPTL4 DIAPH3 IL17B PTTG1 CREB5 EVPL ZDHHC12 TMEM54 RMI1 NPFF PODNL1 IER5L SALL4 MAPKAP1 PALM ZNF771 DOCK5 STX8 CDT1 CENPE ETS2 ABCA10 PRC1 PGM3 CHPF CAVIN2 GRM8 ST6GALNAC6 ALDH1L1 ZWINT MXRA5 SLC9A9 PCDH9 PLCXD3 FCGRT TK1 AFAP1L1 HNRNPL SLC16A3 CDC14B PYCR1 GIMAP5 CORIN COL24A1 SH3D19 SLC35F2 EPHA2 GIPC2 CCL15 KLF9 ZCCHC24 KIF11 LIN52 GPX3 PDGFD LMO3 ZNF541 FAM110D AMY2B GABRD ZHX3 PLK4 DUS2 MUSTN1 MRPL17 CDC20 RAD51AP1 PROS1 CEBPA ACSS2 H2AC17 NUDT16 PTPRB PSPH GYG2 KIF26B HARBI1 TF RALGAPB GALNT15 PKD1L2 MCM4 MEOX1 KCNMB1 TMED3 CRYBG3 PLEKHA4 ITM2A CST1 PPEF1 CTNNAL1 BRI3BP MYOM1 APOOL CCNL1 GATAD2A TGFBR2 RCE1 CIMAP1C LYPD1 BRMS1 MOGAT1 CEP55 TSHZ2 POSTN GFUS TPO PSMD14 RBAK SLC17A7 TIMELESS ARHGAP19 CEP104 FAM110A SLC39A3 TMED4 YIPF2 SAA2 F10 ACAA2 SLC12A8 CORO2B RBPMS2 CD209 CBX7 SKIL ABCA8 PTGDR2 KIF20A UTS2B GSN ESM1 PLPP1 PLPP4 SHANK3 SNRK FAM3D SLC25A34 GNAI1 FNDC4 ARF4 RHOJ THBD GCOM1 PLAC9 AADACL4 PCOLCE2 SLC19A3 CDKN2C STX11 SLC16A7 RHOXF1 MIIP ZDHHC20 PIK3R2 SMARCA5 NGFR PPME1 GLA EZR CKMT2 FHL1 DMRT3 H2AX DNAJC3 ACSL1 NUF2 SIAE RAMP3 ADRA2B PLEK2 ALDH1A1 SPCS3 SLC19A1 H3C10 PAK3 CEMIP HOXA5 MAN1B1 AOX1 GRK5 EPB41L2 PAFAH1B3 GPD1 TGFBR3 PBK TNNI3K ZFP36 CYGB CRYZL1 WSCD1 DBNDD1 COX4I2 SLC35G2 SELP WNT2 ATP8B1 CFH CLDND2 ACVR1C ZBTB16 FAP SQLE TAL1 SOCS2 DYNC2I2 PLAAT3 ARFGAP1 UGGT1 DARS2 TRIM24 MYOM2 SMPD2 SLC14A1 PLEKHB2 COL12A1 RUSC1 MATCAP2 LMNB2 CAV2 ARHGAP24 NECTIN2 AVP LEO1 ARID4B GLO1 FGF7 RECQL4 NFIB SIX4 STBD1 SAA1 TBCC COL3A1 GHR FN1 ANLN HAGHL CIP2A ALDH1A2 KCNB1 GGT7 CYP2U1 CCNE1 H4C8 PFKFB1 GPR146 TMCC3 ARAP3 H4C14 LRRC15 DEPDC1B PGAM4 SNX13 SAMD5 GPBAR1 ANGPTL1 NANS FGFRL1 P3H4 EDNRB DUSP1 DACT2 P2RX4 SCN9A RPN2 TOP2A TYMS GNG7 CAPN11 COPE TMTC1 CKAP2 BMP6 STXBP2 TAMALIN NR3C1 RAMP2 SACK1D PDLIM7 EFR3B CLIC2 ADCY4 KIF20B VCAN RBM17 MECP2 FAM91A1 RGL1 CCL16 HOXA2 LRRN3 DEPDC1 MYH11 ACACB EIF1B ANKRD29 CCNE2 ECH1 SLC35B1 NIPSNAP3B ACSM5 KCNJ13 DSP CLEC3B SYN2 COL1A2 PLK1 SRP9 IGFBP6 KL FBLN5 LETMD1 LTBP4 MEOX2 GBA1 AKR1C2 ECE2 RNF186 HSD17B6 MT1M MMP13 CDO1 POLR3K CHAF1A CIDEA IFT56 ACAD11 APOD CYP11A1 H2AC20 NMB FOS TBC1D2 ITGA9 METTL13 SLC52A2 AP1S1 ZNF816 RAVER1 MTHFD2 GFOD1 MAPKAPK3 STIM2 KLF11 ALDH3A2 MAOA NTRK3 ICAM2 SPAG5 ITGB1BP1 FEM1B SULF1 YIF1B C6 INMT PCNX3 SPC25 EPB41L5 ELMOD2 HJURP ZNF687 ZNF668 EXO1 NOTCH4 CEP112 COX7A1 NRIP2 MMP10 PSD2 FASTKD4 PCDH18 ITSN1 ABHD12 ADHFE1 DCTPP1 LCN6 DNAH14 KRTAP21-1 AMT PAQR4 ADH1C OPRPN RBP4 PAFAH1B1 SYNDIG1 CLEC10A SLC7A5 MLXIPL GNG11 KDM5B COLGALT1 HYAL1 FIS1 MAD2L1 DLC1 CLEC14A CKAP5 ARSI CALU RACGAP1 COLEC11 HLF SERPINF2 ALDOC ST6GALNAC1 RPUSD1 GFPT1 GSK3B KCTD5 INSL5 LPL BTNL9 STX3 LHCGR GSPT1 PIMREG MYO16 NR3C2 CLEC5A UTRN ESAM REEP4 FBXO31 GOT2 AURKA UBE2C STAT5B C7 RASIP1 ADAMTS18 NR2C2AP ANGPT1 IGF2BP2 LEP MTX1 CCDC134 SLFN13 H2BC21 RNASE1 ADAMTSL3 MFAP4 PSD4 ATP13A1 ST6GALNAC3 SLC41A2 CRY2 IL33 BAX PRELP NRN1 PGP ADM2 SMPDL3B SLC25A15 CENPA TAF5L KIF25 H3-3B SEMA3G CD302 ABCA6 GPIHBP1 H2BC12 BIRC5 CFD CLDN5 H1-2 TFRC MMP11 TBX15 PSMD5 TMEM184A SHMT1 PTH1R TMEM236 CCL21 PXN ID1 PZP SGCG CRYAB GAS2L3 CKS2 TSPAN7 RNFT2 RBPMS PANX1 CACHD1 CNTNAP3 SCN11A SIK1 SLC25A27 H2AC11 NCAPG2 SLC25A40 P4HA2 KIZ DMGDH IGSF9 PTGES2 CYTL1 RRM2 IGF1 ADH4 ALDH2 BCL2L2 UBFD1 SEL1L2 FAM162B TPX2 CTF1 CTIF ASF1B MCM10 CUTC SORBS1 CCBE1 ATAD2 SACK1H FAM89A INPP1 PLEKHH2 CA4 JUN PPP2R1B COL11A1 KDM5C PDE7B NECAB1 ABCB1 GLYAT SCARA5 TROAP TMT1A TMEM37 OXGR1 PEAR1 CENPL MRPL13 LIPE SOX17 POLN APOLD1 ENTPD7 TUBB3 TRIB3 AOC3 DCBLD1 CYYR1 MYLIP ENPP1 UNC5B CADM3 PPFIA4 SHMT2 GPRASP1 KHSRP HRC HSD17B13 AHNAK SDC1 SEC24D KANK3 FOLR2 SVEP1 SPRY1 PJVK CCDC107 SMS NDN CMA1 CPS1 CCNA2 NEK2 CDKN1C
Column: 41598_2019_46261_MOESM2_ESM.xlsx-Supplementary_Table_S14-GENE
Caption: gene expression profiling and for validation by quantitative reverse transcription PCR (qPCR) (Supplementary Tables **S1**)  Final revised supplementary tables sheet

Genes (1019): ACAA2 CYRIA TLE1 ECE2 PNPLA2 CLEC4G PLIN4 MIF NDUFC2 RARRES1 HSPB2 CYYR1 ST6GALNAC6 PLAC1 LCN6 LRTOMT PLTP IL10 MED16 CCL16 SLC39A6 PID1 VIT AIFM2 AKR1C2 CXCL2 TNNT1 TNFSF14 UGDH MYCT1 SCN9A SPATA17 RBP4 CYGB CANT1 SYNDIG1 SERPINF2 PRR13 MPDU1 TTC8 MAPKAP1 STAT5A AKR1C3 MMD GLA CTHRC1 LIPH RAPGEF3 PRF1 MAP7D3 CCDC107 ADAMTS9 YIPF2 MYOM2 NTRK3 DPP3 CHRDL1 SAA1 MRPL17 ACSS2 PELI1 GDF10 ACSM5 ZNF20 COG2 HPN NFIL3 RASIP1 GFPT1 LGALS12 GIMAP1 ABHD17C EVPL CCDC69 THBD H2AC6 SLC61A1 ARHGAP10 GALNT6 ELANE HSF2BP WNT11 MEIS3 GOT2 PRELP KRTAP10-2 H4C14 H3C4 CD2AP MTA3 CBLC GCOM1 SLC16A6 TFB2M PLEK2 ADCY4 POLB NABP1 PIK3R2 SPINT2 RFX2 NPAS1 ASPM LRRN2 BCL6B SLC22A3 SRP9 PTK6 SLC39A11 AHR HOXA2 ALDH1A3 KLHL30 EDN1 HSPB7 ADM2 LYPD6B ADAMTS1 EEF1A2 CETN2 ETS2 UGP2 CA3 BMPR1B SLC22A15 HRC SFXN2 RUNX3 ANXA1 CYP26B1 PCOLCE2 COX6C CAPSL AVP PTGER4 TCTN2 TMOD1 PRCC ADH1B EFNB2 SCN4B SLC24A2 FHL1 ADH1A FOLR2 NNAT NDUFS1 AQP7 CFAP53 STAT4 ALDH1A2 B3GALNT2 NMB EPN3 CCL13 ABCA8 H2BC5 SELP PLCXD3 TMEM191B FAM234B SPRY2 PDE2A NPRL2 LPL MSI2 BIN3 KCNMB1 CAVIN2 CAV1 COL10A1 AFAP1L1 RNASE1 NDE1 ZNF687 GNAI1 LRRC8E SIRPA PEX11B ACKR1 RHOXF1 PSMD5 RGL1 HSPA12B ABCC8 B4GALT7 PLCG1 SHANK3 AP1S1 PKD1L2 DOK7 UBXN10 CCL15 EDNRB SREBF1 CD209 HMG20B TNK1 RUSC1 GPX3 CNTFR F10 PDGFD KCNJ11 TBC1D9 MLXIPL RAB3C TSPAN7 KDM5B ITGA7 GSN PAFAH1B3 EBF1 SOCS2 CYP11A1 NUCB2 SPDEF MEOX1 SNCA SDR16C5 GPBAR1 PARD6B SLC1A4 MZT2B KIFC1 FZD4 CFI H2AC20 PGM5 GOLT1A DTX1 ADHFE1 UNC5A TCEAL5 MT1X NMUR1 CA4 UTP23 NR3C2 CCDC85A CDKN2C B3GALNT1 CREB5 OLR1 SLC35A3 TMEM37 ARRB1 STX11 EZR FADS3 FLVCR1 ADAMTS18 SEL1L2 HSPB6 KLHL29 SHE SAA2 CILP2 SCN4A SLC27A3 DPM2 LRRC15 LGI4 PZP TMEM45B CCL2 GBP2 EHBP1 TPO LGALS9B LIPE CES1 PXN IGSF10 ACO1 METTL16 DACT2 KLF15 ENPP2 PRRC1 NIPSNAP3B TRIP10 LONRF2 COL5A1 FABP4 PLA2G5 ADH4 KCNJ13 FANK1 IGF1 HEPACAM CYP46A1 MYCBP GIMAP7 MMP11 CKS2 RAB17 ENPP1 TRPS1 ATOH8 ITM2A ALG1 TRIM24 OVOL2 KLHL13 MRAS CST1 AMACR SLC33A2 ZMYND8 P2RX4 GLYAT CEBPA BCAS1 RNF186 TRPM6 ANK2 TUBA3E TESMIN LRRN4CL ACVR1C AGR2 MYT1 MRPS30 COLEC11 CDS1 ADCK2 RNF150 CDH5 FKBP4 SPTBN1 TMPRSS6 FLI1 GHR GPR160 SPAG6 LRP1B ABCA9 ZBTB16 ACBD3 ZNF771 CRYAB ARFGEF1 GPRASP1 CCDC125 LTBP4 RDH5 ABCA10 CBLN1 CLEC1A CLDN15 PRLR SACK1H PARP1 HOXA4 CCNB1 PIGC HBA2 VAMP8 GBA1 MT1M BAALC TNFRSF10D PLPP1 SULT1A4 LRRC56 CCDC74B ADRB2 SCN11A CEACAM5 CADM3 C1QTNF9 CAPN9 P4HTM PPP1R14A IFT22 ELMOD2 CLEC10A CHRNA6 ATAD2 SOD3 FXYD1 MYO16 SERPING1 LDB2 PGR TAL1 KCNE5 TUBA3D PRR15L HLF REPS2 PLAC9 ACVRL1 ZNF703 TMEM71 SMPD2 ADGRL3 RMI1 GPD1 SPATA22 SUSD3 CACHD1 SLC25A27 ARSG FAM110D CPA1 FAM120A SKAP2 CAT DMGDH EML3 POSTN TUBB6 RNFT2 RNF157 EPHB1 ASPA CBX4 ACACB GIMAP8 FSIP1 CEACAM6 ARL4A DNAH7 ZNF816 PAK3 LEO1 KLF4 SCUBE2 SNX1 H2BC21 GLOD5 STARD10 NAXE NECTIN2 ATP13A1 THSD4 ARAP3 BGN SNAPC2 CDC14B DEPDC1B TF LRRC2 CFC1B KLF11 PRRT3 PAPOLG IRX5 CKAP2 ATF4 GABRE FAM184A FBP1 GSTM5 TMEM9B SORBS1 KIF5A H2AC18 ZEB2 ST6GALNAC3 CMA1 ROPN1B PDE1B NR1H3 PDE3B CHPF2 ACMSD KLK4 ITIH5 ROBO4 FAM110A CHST7 PYGM ZNF322 RAB40C NCOA7 KIF12 REM1 XBP1 TGFBR2 TMEM9 CTXN1 NES ME1 VEGFD CFD IFT56 ICAM2 PPP1CA CAPN3 PTPRB SFRP1 EPHA2 COL5A2 ESR1 LCAT BHMT2 DMRT2 CETP FIBP BCAS4 RALGAPB ZNF668 SAA4 PLAGL1 CLDN5 CKMT2 HOOK1 USHBP1 DEGS2 HSD17B6 SEMA3G AGR3 NIT2 COL3A1 POLR3K SRPX AGPAT2 SMS ABHD6 HSD17B13 GFRA2 RAB26 BIN1 ESRP1 MS4A4A NR2C2 PCCB ERCC1 GRN AMFR MICAL2 VWF ELMOD3 RBP7 COL1A1 MC5R MEOX2 HYAL1 GRTP1 IDE SLC16A7 ECT2 PCLAF SLC4A4 SLC66A2 GSK3B KIF11 TMEM100 TNMD ABCC9 PDE1C MAP7 FGFRL1 BMX SNCG GPAM CORIN CENPL A2M APOLD1 PLPP3 MCAM TMED3 CTIF LMO2 IGF2BP2 CASP1 CNN1 SIX4 ROPN1 MXRA5 KLHL35 GABARAPL1 DNASE1L3 C6 PPP1R1A PLEKHH2 COPA PPP1R16B SLC25A39 GMFG TCF15 AGA ALDH18A1 WNT7B RBKS NAT1 EPAS1 IL11RA NPFF ARHGAP31 MMRN2 IGFALS MAL2 FAM20A CCDC110 C7 AQP1 TNFSF4 TEK NFIB SQLE PLPPR3 STARD8 MYB ANGPTL4 HAGHL LPIN1 HOXA6 ARHGAP20 JAM2 ARID4B PECAM1 DAPK2 PTGDR2 ENPP5 NME1 LMOD1 TXNIP DNAH5 CFH FAM162B EPB41L2 CORO2B MYOC CNTNAP3 ESAM FBXO7 RUVBL2 PLA2G12A MTHFD2 POMC FBLN5 ROBO3 CYTL1 SOX18 PLS1 PPARG ID4 HSD11B1 GRM4 CLU SUSD4 TMT1A F12 NTRK1 NPY5R TOB1 PXYLP1 CST9L PRR15 ANGPTL1 SLC25A15 SIK2 ABCB1 MYH11 SGCG NGFR PLPP4 FMO2 RASGRP2 DNAI7 SOX7 PEAR1 CPS1 ACSL1 ADH1C FAM89A GADD45G COL11A1 GFOD1 SNAP47 CCDC3 TAMALIN FREM1 SLFN11 ZNF776 BMP2 KIF26B FN1 SNX27 ERBB3 CA12 THRSP TSPAN5 RHOJ ANXA9 SLC19A3 CCN4 DGAT2 SYDE2 GOLGA5 PCK1 SYN2 GIPC2 WNT3 ADGRF5 CCNL1 GPR146 ITGB1BP1 KCNA5 SFXN1 TOM1L1 ALDH2 RETREG2 PLEKHB2 NRIP2 HNRNPL FAM174B GIMAP5 ARHGAP32 KHSRP SH3RF1 ZBTB41 MUSTN1 CAPN11 BOC TINAGL1 NR5A2 CLIP4 LHCGR TMEM54 DOCK11 TM9SF1 RSPRY1 AASS TNS1 ZMYND10 DPCD SEC23IP TNFRSF1B ZNF587 GYG2 SRL TRARG1 TMEM181 PDRG1 STXBP4 NKAIN1 MAOA SLC29A4 CLEC3B TIMP4 GIMAP6 CDC42EP2 C2CD2 PHKG1 HACD3 TFF1 APBB1IP NCSTN STOX2 SLC6A16 ALKBH8 NXNL1 RANBP3L DARS2 SSX2IP ATP1A2 SASH1 SLC9A3 AADACL4 MOCS1 XPNPEP2 ZNF366 NPNT RBPMS NECAB1 GJB2 TPD52 PCDH9 CYP4F12 PUS7L RNF187 NOTCH4 SCARA5 SYT15 TPI1 CLDND2 MS4A8 BEST1 TAF6 SLC4A8 LMO7 CD34 CLEC14A GOLM1 HOXA5 KL MS4A14 ANGPT1 LHFPL6 COL15A1 AKAP12 B4GALT3 PFKFB1 GYPC NUP214 INPP1 TULP4 SLC9A9 MGAT3 ALDH1L1 GRSF1 MATN3 BCDIN3D RNF115 SORD UHMK1 BNIPL TBC1D2B ADAMTSL4 PEBP4 MECOM ITGA9 SHROOM2 TARBP2 TCTN1 BRCC3 CST9 DMRT3 NR3C1 COX7A1 GPIHBP1 PFKFB3 AIF1L HRCT1 IL3RA HABP4 SPRY1 FGFBP2 ITSN1 OXER1 PFKFB4 POLD4 PPP2R1B IL6 CCBE1 CDKN1C EBF3 RBM12B CIDEA RASSF9 TRIB3 RAB31 EPRS1 NAALAD2 TMEM88 CORO2A CIDEC CRHBP TLE4 CHL1 HLA-E CYB561D2 GGPS1 MTX1 EIF2AK1 DIO1 CALCOCO1 PGA5 MFNG DEFB132 MRPL55 GRHL2 NCALD FOXA1 RSPH1 G0S2 FBXO36 MYOT AFMID FAM107A TSHZ2 CD93 LEPR BIK DHRS3 CD300LG ADIPOQ RASSF7 LEP SLC44A4 ANKDD1A TBX3 KLRF1 CRB3 MYH3 BTNL9 TMEM145 CD36 FNDC4 PROS1 LILRB5 PDK4 FAM151B CIB1 CELF2 NUSAP1 YBX1 MET PKN3 ZNF239 CENPP ARHGAP5 KIF25 KANK3 LNX2 SHTN1 VPS37C ZFP36 CLIC2 COX4I2 ALDH1A1 TMEM26 CERS6 INMT ADAMTS5 MAPK13 TMEM236 EMCN RBAK SLC17A7 CEBPD TACC1 ACADL GNG11 CDO1 STAU2 INPP5J TPRG1L PCCA KLB MAGED2 GALNT15 IL33 RYR3 CAV2 CBX7 CFLAR TK1 UNC5B NMT2 TSPAN13 ATP8B4 MLPH SV2B SYNM WSCD1 LMO3 CD59 STRBP LYVE1 MIPEP AOC3 UFC1 ANKRD30A ANKRD29 MAMLD1 SCPEP1 EPB42 TIMM17A APOB NRROS FUBP1 TXNDC17 SOX17 SIRAL1 EIF1B AKR7A3 MRAP PLIN1 BNIP2 CASQ2 ZNF552 MYOM1 CACNA2D2 NEU1 ZNF281 IL17B SYT13 SDSL CSN1S1 TNNT3 LIFR BMP6 P3H4 TMCO1 NUDT16L1 AOX1 KCTD8 FCN1 ATP6AP1 GNG2 GLYATL1 COL1A2 ACADSB GLO1 CDK5 TDRD10 DOP1B GATA3 LIMS2 ZNF106 LMNB1 TESC SEC23B GP2 SLC7A10 DSP CLDN19 ADIPOR1 ASB13 KIF17 TTC6 DNASE2
Column: 41598_2019_46261_MOESM2_ESM.xlsx-Supplementary_Table_S15-Gene_Name-Luminal_A
Caption: gene expression profiling and for validation by quantitative reverse transcription PCR (qPCR) (Supplementary Tables **S1**)  Final revised supplementary tables sheet

Genes (1714): GSN SLC30A1 ACBD3 DOP1B ATAD2 KIFC1 PAFAH1B3 CYP11A1 DIAPH2 ZNF165 FBXO17 COPA DOC2A LPIN1 LRRC3B LRFN2 ECD ID4 MMRN2 ADCY4 CNGA1 RAB40C GFPT1 CSRP2 MPDZ PDK4 RRM2 CENPM EDEM3 POLR3A CYP2U1 ADM2 ADAMTS8 ZWILCH CAMSAP3 MET POLR1E MYCBP MFAP4 HYAL1 H1-3 HBG1 ASTN1 RGS14 PRKDC CYP46A1 CCDC69 MATN2 TRIP13 RILPL2 PLK4 ANKRD29 EPYC RAD51AP1 JAM2 UACA SCN4A IDH2 FAM13A ARID4B TUBG2 CIP2A SNCA GNAI1 CEBPD CLIC2 GALNT7 MAOB SCPEP1 COQ2 KRT15 SLC7A8 LMO2 CCDC3 NLK CTSG PLCXD3 TXNDC17 KLF13 COL14A1 ADRB2 HSPA4 ABCA9 AURKA EBF1 FLRT2 NT5E EEF1A2 ZNF703 EPB41L2 NEK2 SIK2 TMEM100 GPRC5B STAT5A SNCG MAL2 ABCB1 NAT1 KIF23 ABHD6 CIDEA H2AC20 HDGF PDE7B SAT2 DEFB132 RELN IL1RAPL1 CNP H2BC21 IRX5 AGR2 GOLT1A TCF15 TESMIN PPARG MT1M STIL DPM2 WBP4 FAM3D SPARCL1 TAL1 TMEM88 CENPP ELL3 FAM162B KIF17 CKAP2L PELI2 CD36 EMCN PTGDS EMX2 LSR EZH2 NDUFA7 REEP4 USHBP1 NR1H3 UBE2C EGR3 KISS1R H2AZ1 TESC HOXD8 ACMSD ITGB1BP1 PRCC PHKG1 CENPA CSGALNACT1 EBP SFXN2 TMPO PPIL1 ESPL1 RNFT2 RBP4 ABCB8 FOXN3 NPAS1 CDCA8 DEPDC1B CDC20 SALL4 SMC4 CTXN1 SORBS1 EEPD1 PLPP1 PTTG1 VEGFD KLF6 LRIG3 SOX10 MED13L SOCS2 ZBTB16 VEGFC NPY5R TFF1 CDH23 LPAR4 ABLIM1 ZMYND10 FHL1 STARD10 H2AC4 MRAP PAFAH1B1 CDKN2C H2AC7 KLHL4 AGPAT4 FZD4 ZNF552 CLEC10A CLDND2 SESN1 TMEM54 FABP4 TSHZ2 ERMP1 MAMDC2 DUSP6 CIDEC ALDOC HOXA5 SPRY2 TBCE NAB1 PCOLCE2 CCL16 TXNIP ANXA3 GPD1 CIMAP1C CBLN1 PPT1 INTS7 PRKCH SLC43A1 VWF TRIM2 ABHD12 PPP2R1B MSI2 ADAMTS5 ROBO3 TDRD6 SLC33A2 ZNF395 SOCS3 TYMS NOTCH4 ITPKA SEC23IP GFUS UFD1 MRGPRF MPRIP GPR146 PNPLA2 TNFRSF1A MND1 SMPD3 CKMT2 ATRNL1 H3C7 ATP5MC1 MYOC FOLR2 PCSK5 CD2AP SLC50A1 HAUS8 TMCO1 GALNT16 ARFGEF1 HASPIN SLC4A4 TNFRSF18 RUNX1T1 ZZEF1 PWWP2B FGD3 PEAR1 STEAP1 CNN1 HOXA9 PATZ1 GSTM5 NOL11 DEPDC1 C1QTNF7 DMRT2 STAB2 RAB7B RSU1 NECTIN2 TRIP10 MED7 ADH4 PZP AQP7 STX12 CEMIP RBM17 IBSP CIB3 CLEC14A STXBP2 LEP CSRP1 ENTPD7 AOX1 SNRK PPP1R14A MAFF HBZ NES FAM110D LRP1B IGFBP6 RBM6 CBX6 DDX39A AOC3 SCN9A LRRC34 DPY19L2 ZNF525 ANGPTL7 KPNA2 SEC61A2 MAMLD1 NSG1 RUNDC3B NTN5 LRRC15 ZMYND8 NRN1 PLIN1 CENPN STX6 LGI4 PDXK ORC6 TMEM220 RND3 HSD11B1 AKR1C2 SRP9 ACVRL1 HELLS ALDOA PKIB KIF26B CD80 SOX17 COLEC11 CSRNP1 TFG CAMK1 EHBP1 SYNGR3 CHEK1 IL4I1 TOB1 PHLDA1 PPP1R12C CLEC3B LIFR KHSRP STT3A MACO1 KCNMB1 MCM10 H2BC12 FAM181B SLC1A7 ARL4A CPXM2 CLDN15 TOX3 ITM2A CHST3 POLR3GL VAMP8 ZEB2 RNF150 H3-3B CYTL1 RBPMS2 SLC22A3 SHANK3 KIF11 PRICKLE2 NKAIN1 POC1A ADORA3 KANK2 YBX3 MAPK8IP2 CNTFR TTK ADGRG6 SACK1D AKAP12 KDM5B KCNJ13 LPP H2AC21 S100A4 GFRA1 STBD1 MTHFD2 CACHD1 CXCL2 SERPINF2 ACTG2 MECP2 CELF1 TNS1 APOD GARIN5A HOXA6 SELP MB HOXA4 RIMKLB RECQL4 CENPE SLC25A27 DLGAP5 MSX1 PRRC1 ALDH1A2 PDE1A ERBIN EPHA2 SFRP1 CENPF P2RX4 GHR SHROOM2 ALDH1A3 MIF UHRF1 SLC16A6 RETREG2 H3C3 SULF1 KLF9 LRFN5 ACKR3 PGAP1 ANGPT1 PDZD2 KBTBD11 NPHP3 STAU2 NEBL NECAB1 STIM2 MRPL13 NDE1 CLXN AVP FXYD1 COPG1 CTIF GABARAPL1 CD59 LEPR SGO1 PDE2A SDSL NTRK3 RPN2 C5AR2 CD248 LEO1 CHCHD1 CLEC4G KIF20B SPDEF TMED9 SMYD3 HS3ST3A1 RGL1 SHE CYC1 KIF20A RIMS3 FKBP4 RSPRY1 HOXB2 EXO1 ARAP3 CYB5R3 POLA2 MMEL1 TMEM160 ANKDD1A MPL ST6GALNAC3 C1QTNF9 MZT2B SVEP1 PSMD9 RNF157 PLK1 HMGB3 TOR2A VPS36 AASS SLC6A12 PMF1 CAVIN1 CC2D2A RUNX3 SLC25A40 RSPH4A NAALADL1 LIMS2 CFI BCHE KLHL30 P3H2 GPM6B ATP8B1 H2BC9 NKX2-2 PAMR1 ACACB PRRG1 PYCR3 THSD1 CDCA3 GYG2 TFPI PLAGL1 IRX6 SMAD3 H2BC11 WNT11 ARHGAP24 PPP1R16B H4C8 ACSS2 RGMA TMEM47 REM1 TWIST2 SLC46A1 ANLN MFNG TMEM63C TACC1 CAV1 FEZ2 LARP6 CFH ADAMTS3 RCAN1 NR5A2 SMOC2 CCN1 PPM1F POLB GPIHBP1 RSPO3 CDK5 CCL21 SUN1 FBXO46 INMT MGAT3 ARHGAP10 CDKN1C RGS5 GJB2 OSR1 RASA3 RNASE1 RAB17 RACGAP1 MGARP PLA2G12A PYM1 NAV3 SIX4 MYB XPNPEP2 AHNAK SAA4 EPAS1 NCAPG IFNGR1 SIRPA TMEM178A GGPS1 ABHD2 ZWINT CLSTN2 BIRC5 EGFLAM DPAGT1 ABCA6 CAV2 PI16 CA12 CNTNAP3 CA3 TOP2A H2BC26 SYNPO2 PFKFB1 AKR1C3 HSD17B13 ZNF771 SLC2A10 ASPM CIAO2A PDIK1L ADM ABCC9 CYGB S100P MAP6 HMMR RPL26L1 SEPHS2 ENPP2 EME1 NFATC4 FOXM1 PLA2G5 PTH1R FLVCR1 FERMT2 CDH5 CHRDL1 TEKT3 PLPP4 CRY2 SAA2 ROBO4 SCN2B DNAJC5 SLC44A4 COL11A1 STAMBPL1 ZNF106 RAVER1 ST3GAL3 LIPE CRYAB PGM1 NPNT OGN LPAR6 PBK EDN1 KL DNASE1L3 DENND5A CLDN23 MMP10 MEIS3 KLF11 MRPL14 VGLL1 RFX2 ZNF25 WASF2 SLC7A10 VIM EFNB1 WDR72 SUSD3 DHFR NXNL1 TDRD10 AVL9 HLF DACT2 CMA1 PPP1R1A NIT2 POMC SYT15 AFAP1L1 ITGA7 EMP1 ZNF668 SYN2 NUBP2 TUBB6 ADH1A FBLN7 MECOM SRPX CALB2 ELMOD2 B3GALNT2 KANK1 ARHGAP5 BMP6 MYOM2 PLEKHA4 SNCAIP SCARA5 MELK ASB1 DARS2 ITPKB ALDH2 THSD4 PRC1 COL1A2 LMNB1 NRIP2 CLCA4 OSTC COX6C G3BP1 NEGR1 ELP4 CDCA5 SCN4B CHL1 ATP13A1 CCNE2 H4C14 FOXN2 H2AC17 MRAS ZMPSTE24 TMEM87B ABCA10 LYSMD4 ARID5B FEN1 ELANE EPHA4 PARD6B IFT56 EIF1 APOLD1 F10 TMEM236 MARK1 VLDLR NCOA7 LRRN4CL CAPN5 RHOXF1 LILRB5 GFRA2 CDO1 ZBTB41 RPA3 SNRNP200 CCNB2 MGLL CKS2 KIF14 ZNF564 TNFSF4 XYLT2 TROAP RAPGEF3 STARD8 XBP1 ST6GALNAC1 NAP1L5 C1QTNF1 FBXL6 IL11RA CDC42EP2 FAM168B HEATR6 CFD PARP9 CD302 RECK RASL12 DAAM2 PODXL CDC25C DOK7 GABRE DGAT2 KIF2C F12 SDS GPC3 AKR7L AK5 GIMAP8 MC5R EFNB2 IGF2BP2 FLNC TK1 DCUN1D3 C6 DONSON PHLDB1 TNMD FUNDC1 DOCK11 ACADS ESYT2 ESPN COPE RDM1 RHOJ TEX14 PDE1C DEFB1 HEG1 PIMREG RPUSD1 NVL SEMA3G TIE1 HBB PRDM8 PROS1 SH2D3C H2AC6 RERE EGR2 ZFP36 SAMD5 NME1-NME2 ZNF675 MME CAVIN2 TBC1D9 KIF15 TNNI3K CLIP4 AMT ADCY3 MEIS2 PRNP EIF1B N4BP2L2 TNS2 DCLK1 HAGHL HDC NDN HSPB6 CKAP5 RUVBL2 SBNO1 PGM5 TMEM191B B4GALT7 PPDPF ZNF366 BUB1B SAA1 CLEC1A LONRF1 LYVE1 SGK1 TLCD1 NR3C2 COMMD10 ARHGAP31 ADGRA2 GYPC SKA1 PSMA5 GPATCH2 NCAPG2 FANCI FAM149A POLE2 ATP1A2 THSD7B RPS6KB2 ARGLU1 EIF3L TTC39C GARRE1 CENPL MRPL42 SNX1 ZHX3 RGS2 MYOM1 DMRT3 ARSG ACAA2 TTLL12 RCBTB2 HSH2D RBMS3 CPQ MYOT APOB PCCB DNAJC27 MAN2A2 RNASEH1 STRBP VAMP3 NHERF1 SLC16A4 FHL5 COPB2 APOOL ZNF219 ASPA NPFF LMBRD2 EDNRB CASQ2 MRPS35 FUT8 FBXW9 RAB3C CACNA2D2 TARS1 NPR2 EIF2AK1 POSTN ADGRF5 WDFY2 MICAL2 ZNF687 ADGRL2 LAMC1 NAALAD2 ROPN1B CDKN3 NUSAP1 GPAM MPZL2 KIF5A FREM1 MAP7D3 KIT SKAP2 FRMD3 PLEKHJ1 GOLM1 SARDH SLC39A6 FOXC1 TRPM6 MYH3 RBP7 CDT1 DNAH1 VGLL3 PALMD CSTF2 BRI3BP CMTM7 FBXO5 CERS6 FYN RAP1GDS1 PLCL2 MUSTN1 PLPP7 ACSL5 FAM174B PMP2 RAMP1 MYCT1 DTD1 VIP CBLC AIF1L ACO1 YPEL4 TM4SF1 HNRNPF CENPU KCNA5 PLEKHH2 ST6GALNAC6 CEP112 STARD13 POLD4 TBX15 FAM107A CCL15 TIMM17A DSP ADAMTS9 CPA1 OAF SEL1L2 SCN11A MMD ABCG2 OLFML1 FKBP3 ARFGEF2 H4C12 MYO16 LRRC2 PTPRB DMGDH NANS THRSP WSCD1 TPO ADAMTS1 TIMP4 RNF187 H2AC13 EPS15L1 EHD2 TMPRSS6 CCR10 MMP23B PTPRM AGR3 EPN3 CDC45 CRACD HSPA12B MAF B4GALT6 HBA2 BMPR1B PFKFB3 PCDHB4 FMO2 FRAT2 PLAC9 NCALD SWAP70 ERBB3 TFB2M CNPY3 HBG2 PKN3 FAM91A1 H2AX ALG1 YIPF2 GP2 HOXB6 TMEM37 FAM13C OXTR TXNDC16 PCDH18 CKAP2 DLL1 HNRNPAB CLDN19 CHST7 ADD3 GPX3 BCAS4 LRRC46 VPS37C MAPK13 DIO1 CHAF1A GPBAR1 PCLAF ANGPTL5 MOB3B ETS2 SPTBN1 CEACAM5 ATOH8 RYR3 CPS1 SOD3 H4C16 NDC80 TCF7L2 CYP26B1 CAT TSPAN7 NRXN2 PKMYT1 STAT5B TJP1 NUDT16L1 AP2B1 RUMY4 PKD2 ENG PID1 PPP1R15A PRMT7 CALCOCO1 PGA5 BUB3 FOXJ1 NECTIN3 KCNJ16 ECM2 CAPN3 PDZRN3 SPRY1 MAP3K6 EPHB1 SOBP TNNT3 PCDH9 ADH1C ESR1 PIM1 PYCR1 KDELR2 CST1 SNAPC2 MAB21L1 ANGPTL4 ANTXR2 RFC4 TUT4 NTRK1 SERP2 NLN C2CD2 RAB26 ARHGAP32 ACVR1C ZNF701 SLC25A39 GTSE1 ID1 OXGR1 ATP5IF1 TMEM141 RCAN2 PER1 EBF2 ADIPOQ PTRH2 SAR1B SACK1H LYPLA1 SLC9A3 TGFBR3 MYH11 SPDL1 STX11 PLEK2 EBF3 ANXA1 IGSF10 CEP55 CEP85 OIP5 NHLRC2 BNIP2 CST2 SRF SGCB MATN3 PTGIS PROM1 PBX1 PLIN4 PARP1 DNASE2 NGFR U2AF2 CORO2B MMP28 ARHGEF15 MAOA UBE2D2 TUBB3 ZNF462 NUTM2A HSD17B6 ABI3BP BBOX1 ECT2 CCDC85A PRG2 PRR15 LOXL4 SHMT2 KCNT2 IL34 HYLS1 SGCA SHTN1 CD34 SGCE ITSN1 ACP5 DPYSL2 FCER1A MCAM GMPPA SMARCA5 AMFR HSPB7 MESP1 MAML2 E2F2 AGMAT ADGRL3 PRORP SLC30A5 BIK TMOD1 MBOAT7 CRB3 CD300LG KIF18A CES1 IGF1R IL6 GNG11 BMP2 RAI2 SOX18 LAMA4 MAD2L1 TOM1L1 PTGS2 PKM NIPSNAP3B GCOM1 BIN3 KRT8 GPSM2 F8 RASGRP2 TIMELESS UTP18 ROPN1 FGFBP2 MKI67 PDIA4 CREB5 TAPBP AADAC TAMALIN KIF4A MMP11 GLYAT POLQ ECE2 EPRS1 P3H4 CYP4F12 DNA2 ZC3H3 ACOT8 ATF6 KPNA1 FIBP CDC42EP3 STOX2 MAP1LC3C TNFRSF10D MOCS1 KIAA0586 CH25H CLMP ZNF436 MGAT2 CX3CL1 MRM1 KLHL13 HOOK1 IL17B NMT2 AQP1 TFF3 TRIM24 CSN1S1 CCDC107 CCL2 TP53AIP1 NNAT CCN5 PRELP RUSC1 MICU3 BTNL9 ACKR1 TLE3 REPS2 PLA2G4A GSPT1 PDE9A SOX7 UBFD1 TBC1D13 VENTX MEOX2 SEMA3A CILP2 DTL ICAM2 SPATA17 KCTD14 GOT2 KCNAB1 MPDU1 CA4 ATF3 RET DCP1A CRTAC1 ATL3 CCL13 KCNB1 RNASEH2A TENT4B SYT13 MTFP1 INPP1 DPCD TLE4 STS UHMK1 LCN6 INCENP BIN1 SERPING1 RXRA FEZ1 DNAJC3 GREM2 PDE8B VMP1 MYLK SCHIP1 YIF1B F13A1 GSK3B UBE2T ASS1 PDE3B BMX AIFM2 KLF4 SBF2 OPRPN EEIG1 TFPT GALNT12 SNX21 CRHBP GATA3 CLDN5 SH3D19 CD209 TPD52 ALDH1A1 CCNF TMEM145 STON1 CYP21A2 SPC24 CADM3 ANGPTL2 TINAGL1 CBX7 PDE1B AKR7A3 SLC25A34 ADAMTSL4 ADAMTSL3 H2AC18 ESRP1 PKD1L2 DIAPH3 CCDC125 ABCA8 KLHL21 RTL3 PPP1R14B THBD LHFPL6 MEOX1 PLSCR4 ELMOD3 TBX18 KLF15 PANK3 TSPAN3 GLIPR2 PXN NEIL3 RFTN2 SLC19A3 CSTF3 MYO19 HMGB2 GPRASP1 CCL23 SASH1 DHRS3 EZR ZC3H12B PELI1 MALL KCNE1 ARHGEF10 AURKB MMP27 TPPP3 FARSA CCN4 TMEFF2 TMCC3 NMB OLR1 SGO2 RASSF9 ANTKMT GRK5 FAM111B PAK3 MMRN1 GRN DLC1 IL33 PYGM COX4I2 RAD51C DPP3 S100A1 ITIH5 RFXANK ISCU NME2 ADHFE1 FAM184A LTBP4 DPYS LPL H4C5 H3C14 ANKRD33 ASF1B GMFB SPAG5 ANK2 LCAT DPT BOC CLTC ENPP1 CFLAR PLPPR4 PENK SORD SYNM IL17D CCNA2 LHCGR TMX1 PTGER4 DTX2 TMTC1 TEK KIF25 H2BC5 ACADL CLDN11 GNG2 TSPAN13 ALDH18A1 CDH1 GNG7 TRARG1 PDGFD LGALS12 SLC35G2 COLGALT2 KNL1 NFIB HMGN1 NME1 FOXO1 NLGN1 CDC14B ADH5 RDH5 KLF2 ZNF20 USP38 APCDD1 SV2B TPX2 ATP8B4 POU6F1 TF GFOD1 CAPN11 SLC39A4 SFXN1 VIT HEPACAM CDCA2 RNF145 ZNF816 LYPD6B GDF10 MCM4 HJURP DCTPP1 LMOD1 ZCCHC24 ALDH1L1 ITGA9 SIK1 SLC35A3 PTGFR H3C4 NOD1 RASIP1 ABHD17C PLPP3 EIF4E3 CCNP EGR1 SYTL2 CCNB1 YARS1 AP2S1 TMEM92 ERCC6L KLHL29 HACD3 ADAM33 LMO3 NUF2 LRR1 SLC9A9 KANK3 GIPC2 ANXA9 CD93 HPN TGFBR2 PAQR4 CLU CORIN SQLE COX7A1 CAPN13 PJVK FOS COL1A1 HGFAC TRIB3 COL5A2 INPP5J FAM110A PTGDR2 TMEM43 FAM89A VWCE ANKRD35 KLB SGPL1 FSIP1 BHMT2 BEST1 ZBTB8A SFXN4 MT1X FBLN5 PCK1 RETSAT ARK2C SLC35E3 NMUR1 CTHRC1 GIMAP5 PPP1CA ACSM5 HRC HIC2 GPR137 POLR3K TCF7L1 CNKSR1 MARVELD2 LEF1 SLC27A3 COLEC12 HMBS GJC2 HSPB2 ADSS2 MIA MLXIPL IGF2 GALNT15 GSTP1 CHTF18 BCL2L12 FNDC4 RNF186 PLEKHF2 LNX2 RMI1 CXCL12 PSMA6 ADH1B PKIG WASF3 MRPL15 HRCT1 ARHGAP20 RPL29 BRCC3 PRLR ANGPTL1 ROGDI BOLA2 LAMA2 CFC1B FOXA1 SPATA22 AGPAT2 MTX1 CLGN MTARC1 PLS1 SPATA20 POGLUT3 IFT57 FBLN2 USP44 ZNF587 PLA2G2A PRR11 PDF TBC1D2B CYYR1 SLC17A7 ZNF776 IDE STEAP2 FAM20A GPR137B METRN MGAT4A ESAM SRL C7 FOSB BUB1 CLEC2B FAM171A1 ZNF611 FAM43A NEU1 NTRK2 HOXA2 COL10A1 MXD3 GTF3C1 PARM1 GRTP1 SPC25 CCDC134 BAX SLC29A3 TRIM27 SOX8 LDB2 FGF7 ACAD11 IER3IP1 ADGRB3 SMS NUP210 SLC66A2 APAF1 ACSL1 MAP3K8 MRPS30 TCEAL7 CENPK FN1 RAVER2 ZNF281 GADD45G IGF1 DNAJC1 AADACL4 ZNF92 HOXD3 GUF1 CCND2 PECAM1 LRRN3 SPCS3 DACH1 H3C10 PANX2 ORMDL2 ZFP37 UGP2 VASN CELF2 PLTP COG5 G0S2 HABP4 TNNT1 FBXO31 KIF1C NFIL3 EPB42 ARHGEF4 GOT1 DENND2A BHLHE22 YME1L1
Column: 41598_2019_46261_MOESM2_ESM.xlsx-Supplementary_Table_S15-Gene_Name-Luminal_B
Caption: gene expression profiling and for validation by quantitative reverse transcription PCR (qPCR) (Supplementary Tables **S1**)  Final revised supplementary tables sheet

Paper: PMC6620270 (part 3 of 5)
